Paper: PMC4515450
Gene lists read by software from the paper's tables and supplementary files (Rummagene). Names were converted to human gene symbols, whatever the organism studied; row order is not kept.

Column: v1.xml-Table_1-Gene
Genes (12): ABCB1, ABCG2, CYP1B1, CYP2C19, CYP3A4, CYP3A5, ERCC1, ERCC2, GSTP1, TPMT, TYMS, UGT1A1
